Paper: PMC4625643
Source: Rummagene, which extracts columns of genes from supplementary tables. Genes are given as human symbols even where the study used another organism, and not in the table's order.

Column: 12885_2015_Article_1809.nxml--Gene
Caption: Reference Genes Primers (Order NO.: PHS04) and primer sequences listed in Tables 1 and **2**  Sequences of primersVE-cadherinEphA2PI3KMMP14MMP2MMP9LAMC2
Genes (5): CDH5, LAMC2, MMP14, MMP2, MMP9
